Source: Rummagene, which extracts columns of genes from supplementary tables. Genes are given as human symbols even where the study used another organism, and not in the table's order.

Genes (19): RESF1 MKI67 EIF3L PRKG1 KRT27 FAM170B ADAT1 GFY OR52E4 RNF2 YEATS2 TNS3 ITGB8 USP45 STIM1 LIPE TRPM1 MON2 BTRC
Column: br-09-05-0383.nxml--Gene
Caption: present study were estimated using the database of Gene Ontology and GO Annotations (QuickGO; **Table VII**)  Gene ontology analysis of the 21 genes identified in the present studyRNF2YEATS2USP45ITGB8TNS3FAM170BPRKG1BTRCMKI67STIM1OR52E4KIAA1551MON2PLUTLINC00354TRPM1ADAT1KRT27LIPEGFYEIF3L

Genes (73): TNS3 ZNF77 TCHP MIA3 CXCL8 RESF1 RNF2 TRPM1 OR52E4 ADGRL3 GTF2H4 ATXN2 WDR37 PANK1 USP45 VARS2 ACAD10 ALDH2 VNN1 ZNF860 TCF19 HLA-DQB1 HLA-DRA ABO LPGAT1 CCDC63 SLC16A1 EIF3L KRT13 PHACTR1 DDR1 MKI67 HECTD4 MTFR2 NAA25 GOSR2 MARCHF1 PSRC1 MUCL3 PSORS1C1 STIM1 SKIC2 PRKG1 KRT27 SFTA2 CCHCR1 ITGB8 MON2 CELSR2 LIPE TNS1 VPS33B POU5F1 COL6A3 BTNL2 CUBN ZNF142 TMOD4 GIT2 ADAT1 BRAP YEATS2 OAS3 APOE FAM170B GFY PLCB2 BTRC CCDC141 ABCA1 DTNBP1 PIEZO2 CDSN
Column: br-09-05-0383.nxml--Unnamed_0

Genes (35): WDR37 STIM1 CCHCR1 HECTD4 PLCB2 CCDC141 ITGB8 USP45 SLC16A1 PANK1 MKI67 GOSR2 PHACTR1 APOE MIA3 PSORS1C1 ABCA1 PRKG1 ADAT1 BTRC TNS1 KRT27 OR52E4 RNF2 SKIC2 LIPE EIF3L YEATS2 GFY TNS3 ALDH2 RESF1 CUBN TRPM1 MON2
Column: br-09-05-0383.nxml--Gene_chr_locus

Paper: PMC6201041
